Paper: PMC13401789
Gene lists read by software from the paper's tables and supplementary files (Rummagene). Names were converted to human gene symbols, whatever the organism studied; row order is not kept.

Column: v1.xml-Table_1-Unnamed_1
Genes (104): ACSL6 AGPS ALOX5AP ANK3 ANKRD13A ANKRD18A ANO6 APPBP2 AQP4 ARLN ARPC3 ATP6AP2 ATP8A1 B3GAT2 BOK BTBD7 C2CD5 C2orf69 C3orf80 CASD1 CDC42 CDC5L CENATAC CFAP263 CHML CLDN10 DOCK9 DOP1A DTNA EDIL3 EFR3A ELOVL7 EPHX4 EZR FAM20B FGFR1OP2 FKBP5 GALNT15 GALNTL5 GLTP GOLGA8A GPR34 H2AZ2 HERC1 HNRNPDL HNRNPR HSPA13 IFNGR1 IGSF11 LCLAT1 LDLRAD3 MAGI1 MAGI2 MAGT1 MAN1A1 NEO1 PDE1B PDGFC PDK4 PIK3R4 PIKFYVE PITPNM3 PLEKHG1 PNO1 POLR2B PPHLN1 PPP1R12A PSMG1 PTAR1 PTK2 RAB40B RALGAPA1 RHOU S1PR3 SACS SCD SEC11C SECISBP2L SERINC1 SERINC5 SH3BP5 SHD SLC11A2 SLCO2B1 SMARCA5 SOX8 SPATA13 SPRYD7 SRP9 STK39 TGFBR3 TLK1 TMTC4 TOGARAM1 TRHDE TRIM2 UPF3A USP40 USP54 VCAN WASF1 YME1L1 YPEL4 ZNF776
